Paper: PMC11291155
Gene lists read by software from the paper's tables and supplementary files (Rummagene). Names were converted to human gene symbols, whatever the organism studied; row order is not kept.

Column: media-5.xlsx-S5a_TE_down-gene
Genes (41): CSDE1, RPLP0, RPS24, ZNF644, RPS12, EIF3E, RPS16, RPL5, EEF2, RPL27A, RPL23, ATRX, EIF4B, CLTC, PRP4K, H3C2, VIM, RPS20, RPL27, RPS23, DDX17, RABGGTB, HSP90AB1, RPL3, TUBA1B, RPL37, LRPPRC, AMD1, RPL4, PLEKHA7, ASPM, IPO7, RACK1, EIF5B, PDAP1, SND1, RPSA, TARBP1, MKI67, RPS21, IPO5

Column: media-5.xlsx-S5b_TE_up-gene
Genes (60): DNPH1, LGMN, SOX12, DLG2, PGRMC2, SELENOH, SRI, SLC1A5, TMSB10, PRELID1, GATAD2A, ANP32A, HNRNPH3, CDIPT, BEX3, ATP6V1F, EIF5A, SYNCRIP, ZNF503, CNOT6, MARCKSL1, PPDPF, PTMS, DNAJC8, HFM1, PTPRS, H4C16, MAP7D1, PHKB, HNRNPL, NRAS, HNRNPA2B1, VPS13B, MAZ, UCHL5, UBE2M, H4C1, NUCKS1, ARL6IP4, TMEM50A, NDUFA1, ARF3, DYNC2H1, SRSF9, KIF5C, RPL41, MARCKS, EWSR1, TAF15, STX4, GAR1, ZFHX3, UNC45B, PSMA5, ATN1, UBL5, PIK3R2, PDE3A, PTMA, HNRNPD

Column: media-8.xlsx-P-eIF2a_list-Upregulated
Genes (219): ACAA2, SNAI2, PMP22, ANKRD33B, NPNT, PHGDH, GPRC5C, NEDD9, ASNS, CLIC4, PLA2G4C, MPPE1, PKNOX2, LAX1, PHF13, PTGES, TINAGL1, TRIB3, MSH5, CCN2, CLN6, CLCN1, TNFRSF25, PDGFRA, WDR45, EBF4, RPL7, RGS22, TLR2, PPM1H, PRXL2B, CUEDC1, FGFR2, LTK, LAMA1, TFPI, DQX1, UNC13D, DAB2, EML6, ALCAM, FKBP1B, ODAD4, SLC44A3, FBP2, PSPH, PCLO, SLC39A8, PLCD4, DHDDS, ENO1, PEG10, FHL2, ASB13, IZUMO1, CNTNAP2, CD63, NRK, FRMD6, NUP62CL, ARHGAP29, SFXN4, S100A13, ITGB3, P2RX4, ITGA7, PCGF5, TTC21A, SUSD2, PRAMEF8, RNF128, DNAJC12, PPIL6, CLSTN2, PTGR1, TESMIN, REL, KCNT1, ACBD7, CXCL16, DSC2, MTMR7, PAQR9, ATF5, RHBDL1, PLA2R1, CASZ1, XAF1, CITED4, ABHD3, LXN, CMC4, NRBP2, TSPAN2, GLRX, PCK2, PDZD2, TSPAN18, MYO15A, DCLK2, SATB2, PSAT1, LMX1B, HKDC1, DBT, SAPCD1, GSS, MIB2, EMP2, UBAP1L, H2BC13, JDP2, SYNC, CFAP119, PIGP, FAM149A, MEF2B, AMN, TSPAN1, TRIM54, BCL6, JAKMIP1, SCN3B, RPS24, EID3, PRKCZ, ABCA4, TEK, AGL, AHSG, APOC2, SACK1B, CRISP1, DKK3, S100A11, SHTN1, TRIM36, PGPEP1L, KRT7, SFRP4, HSPB2, COL11A1, ECM1, INCA1, IRGM, HESX1, MYPN, PGA5, SYDE1, SLC40A1, ID2, FETUB, NUAK1, SLC1A4, FRMPD1, KRT19, IRX3, HPGD, PRAG1, LDHD, ST3GAL5, COL17A1, ARHGEF16, ANAPC10, SNX7, KLF15, URGCP, CTH, SLC6A9, TRAF1, CRYBG1, MDFIC, LVRN, PLA1A, KIFC2, EOMES, LMO7, FAM76A, WNT7B, GPAT3, FOS, HINT3, ZBTB10, GNAL, B4GALT6, DDR2, NRP2, SLC7A2, CYP7B1, ATF3, FSIP1, NR2F1, ESX1, MND1, BHLHE22, NUPR1, RSPH9, TIGD2, RDH5, PLEKHG5, GJB5, CHAC1, ASB14, MPC1, BTBD18, MYO5B, ADHFE1, EPB41, MME, CALCOCO2, CRYZL1, ITGB3BP, CCN1, DYRK4, TMEM92, KLHL13, MCTP2, LRRC46, REEP1

Column: media-8.xlsx-P-eIF2a_list-Downregulated
Genes (222): KCNB1, FHIT, SLC6A7, PCDHGA2, ARNT2, TOX2, RNF39, FGF11, IL2RG, KREMEN2, SOX3, DCHS1, KLRG2, GRIN2C, ADORA2A, TMEM253, CDX1, SLC12A3, RPL35, RIMBP2, ZFYVE28, ZBTB12, TMEM198, CRACR2B, AGAP2, SULF1, CLSTN3, ASPNAT, SYNGR3, UBA52, TRIM67, GPRIN2, TRH, SIX1, PPM1E, CPS1, ERH, FAM53B, PIM2, MCC, VWA2, CASP8, SP8, RAMP2, B3GNT9, FAM185A, PCDHGA10, AWAT2, INA, SLC66A2, PGAP4, MRGPRF, F5, IRS4, S100A4, LEKR1, APLP1, CEBPD, DOC2A, FANK1, TWIST1, FGF3, ITGAM, H2AC13, COL13A1, MTHFD2L, DLL4, RELL2, CADM3, LOXL3, SPTB, RBP4, TSPAN4, ZC3H12B, POU3F1, PHOX2A, RNF26, PCDHGA7, CTU1, CCDC9B, GBX2, ACSBG1, LAG3, SLC36A4, SOX1, EXOC3L2, SMIM10L2A, WNT8A, RMI1, NRG4, SOX11, SFRP1, PCDHGB4, APOD, NEFL, BNC2, INKA1, MAGEH1, ARHGAP30, FNDC5, ADCY4, PTCH2, LINGO3, GPX7, FZD9, TNNT1, ODAD1, GLI2, UNC80, ACKR4, RPL5, CACNA1H, GCNT4, PLB1, PTPN7, BAIAP2L2, XKR6, GSC, EN2, SCUBE2, CSNK2A1, CTRL, TNFSF9, MADCAM1, RPL12, OLIG1, MYO1G, SLC17A7, SLC47A1, CCDC85A, SHISA8, GALNT17, FAM171B, CHD3, HOXC4, CDK2AP1, BOLL, DMBX1, AJM1, TNFRSF13C, GSDME, PPP1R14D, LDLRAD4, CCDC116, NGFR, HSPA1B, SLC16A14, NKX6-2, PDGFRB, NXPH3, LEFTY2, METRNL, FZD10, TAOK3, MYH3, RTN4RL2, LEFTY1, ACCSL, THSD1, TCF15, DLL1, CDK5R2, MAJIN, AHCY, PLLP, STING1, CD6, CACNG8, MOSMO, CERS1, PCDHGB7, BCAN, BRSK2, DOK3, KIRREL2, RASGRP1, ITPR2, FBXO41, RAB39B, GDF1, ISCA1, PDGFC, DNMT3A, ZIC2, NLGN3, CAPN3, ECEL1, GFRA4, SLC4A5, TNIK, PIANP, ARMC7, CHST15, IGFBPL1, SLC1A3, CORO1A, SLC5A5, ARK2C, ATXN1, CT55, PROC, NFIC, GALR2, TLCD3B, ANKRD35, MMP25, MIXL1, ENPP1, SHISA2, HELZ2, TXNIP, SLC25A22, VSTM2L, SPN, KCNK12, ACTN3, NTN1, ANKS1B, SPNS3, BCL11B, DOCK10, CDH23
